Paper: PMC6107233
Source: Rummagene, which extracts columns of genes from supplementary tables. Genes are given as human symbols even where the study used another organism, and not in the table's order.

Column: pone.0202577.s002.docx-0-Gene
Caption: gene expression was analysed by RT-qPCR and normalised to GAPDH/RPS7 using primers listed in **S2 Table**  Primer sequences and optimized cycling conditions.* Primer obtained from previous publication: Penning, L. C., et al. (2007). "A validation of 10 feline reference genes for gene expression measurements in snap-frozen tissues." Vet Immunol Immunopathol 120(3–4): 212–222. ** Primer obtained from previous publication: Nguyen Van, N., et al. (2006). "Measurement of cytokine mRNA expression in intestinal biopsies of cats with inflammatory enteropathy using quantitative real-time RT-PCR." Vet Immunol Immunopathol 113(3–4): 404–414. $Primer sourced from Primerdesign Ltd.(DOCX)  Click here for additional data file
Genes (6): CCN2, CDH1, CDH2, COL1A1, FN1, S100A4

Column: pone.0202577.s002.docx-1-Gene
Genes (5): CCN2, CDH2, GAPDH, RPS7, TGFB1
